Paper: PMC6851130
Gene lists read by software from the paper's tables and supplementary files (Rummagene). Names were converted to human gene symbols, whatever the organism studied; row order is not kept.

Column: 41598_2019_Article_53006.nxml--Treatment
Caption: validation, based on their influence in sex development or possible links to DSD (Table **4**)  Selected direct targets of CBX2.1PITX2ERBB4ID4NTF3EBF2MAMLD1
Genes (10): NR5A2, PRKX, FEZF1, SOX5, POU2F1, NR2F2, ALX4, PBX1, PDGFB, ERRFI1

Column: 41598_2019_Article_53006.nxml--Gene
Caption: validation, based on their influence in sex development or possible links to DSD (Table **4**)  Selected direct targets of CBX2.1PITX2ERBB4ID4NTF3EBF2MAMLD1
Genes (6): EBF2, NTF3, ERBB4, ID4, MAMLD1, PITX2
